Paper: PMC11987635
Source: Rummagene, which extracts columns of genes from supplementary tables. Genes are given as human symbols even where the study used another organism, and not in the table's order.

Column: mmc3.xlsx-DE_VDAART-ensembl_gene_id
Genes (626): ABCA13 ABCB5 ACSL1 ACSL4 ACSL6 ACSS3 ADAM9 ADAP2 ADGRG3 ADM AGPAT2 AIM2 AK5 AKAP7 AKR1E2 ALAS2 ALDH1A1 ALDH2 ALDH3B1 ALOX5AP ALPL ALS2CL ANKRD18A ANKRD22 ANXA2 ANXA3 ANXA5 AP5B1 APMAP APOBEC3A AQP9 ARHGEF40 ARL11 ARL4A ARL8A ASGR1 ASGR2 ASPH ATP1B2 ATP2C2 AZU1 B3GNT5 B4GALT5 BASP1 BCL2A1 BCL3 BCL6 BEND2 BMX BNIP3L BPGM BPI BRI3 BST1 BTNL8 C19orf38 C1orf162 C3AR1 C5AR2 C9orf78 CA4 CACNA1D CACNA1E CACNA2D3 CAMP CAPG CAPNS2 CASP5 CATSPERB CAVIN2 CCDC149 CCDC18 CCNB1 CCR1 CCR2 CD14 CD163 CD177 CD1D CD2AP CD300C CD300E CD300LB CD300LF CD33 CD63 CD86 CDA CDC25C CDC42BPA CDC42EP2 CDC42EP3 CDH26 CDKN3 CEACAM1 CEACAM6 CEACAM8 CEBPA CEBPB CEBPD CEBPE CENPH CENPK CEP70 CFP CGAS CHIT1 CHST15 CISD2 CKAP4 CLEC10A CLEC12A CLEC12B CLEC1A CLEC1B CLEC4D CLEC4E CLEC5A CLEC6A CLIC1 CLTCL1 CLU CMTM1 CMTM2 CMTM4 CMTM5 COL17A1 CPD CPNE2 CPQ CPVL CREB5 CRISPLD2 CRPPA CRTAP CSF2RA CSRNP1 CST3 CST7 CSTA CTSH CTSS CTTNBP2NL CXCL16 CXCR1 CXCR2 CYP1B1 CYP4F3 CYRIA DAAM2 DAPK2 DCAF12 DCUN1D1 DENND10 DGAT2 DHRS7 DHRS9 DMC1 DNAH14 DNAI4 DNAJC6 DOCK4 DOK1 DOK3 DPCD DRAM1 DSC1 DSE DUSP1 DUSP3 DZIP1L E2F2 ECHDC3 EFCAB13 EFEMP2 ELOVL6 EMILIN2 ENTPD1 ENTPD7 EPB41L3 EPB41L4A ERVH48-1 ETS2 F13A1 F5 FAM114A1 FAM89A FANCL FAR2 FBN2 FBP1 FCAR FCER1G FCGR1A FCGR2A FCGR3B FCGRT FCN1 FES FFAR2 FGD4 FGF13 FKBP5 FKBP9 FLACC1 FLT3 FLVCR2 FMO5 FOLR3 FOS FOSL2 FOXO3 FPR1 FPR2 FRAT1 FRAT2 FRMD4B FUT7 GAA GAB2 GADD45B GALNT14 GALNT6 GAPDH GASK1B GBA1 GCA GGTA1 GK GLIPR2 GLT1D1 GMPR GNA15 GOLGA6L9 GP9 GPAT3 GPR141 GPR160 GPR27 GPR84 GRN GYG1 GYPA GYPB GYPE GZMA HAL HAUS4 HBM HBQ1 HCK HEBP1 HECW2 HEMGN HFE HGF HIGD1A HK2 HK3 HLX HNMT HP HPSE HRH2 HSPA1A HSPA6 IBA57 IER3 IFI30 IFITM2 IFNGR1 IFNGR2 IGF2 IGSF6 IL18R1 IL18RAP IL1R2 IL1RAP IL1RN IMPA2 IMPDH1 INKA2 IRAK3 IRF2BPL ISCA1 ITGAM ITPRIPL2 JAG1 JDP2 JUNB KCNE1 KCNE3 KCNJ15 KIF13A KIF14 KIF15 KIF1B KIF20B KL KLF4 KLHL2 KRT23 KYNU LATS2 LCN2 LDHA LGALS1 LILRA2 LILRA5 LILRB3 LILRB4 LIN7A LIN9 LIPN LITAF LMTK1 LONRF3 LOXHD1 LPAR1 LRG1 LRMDA LRP3 LRRC25 LRRC4 LRRCC1 LRRK2 LST1 LTA4H LTB4R LYZ LZTFL1 MAN1C1 MANSC1 MAPK14 MBNL3 MBOAT7 MCEMP1 MCTP1 MEFV METRNL MGAM MGST1 MICAL2 MILR1 MIMS2 MME MMP8 MMP9 MNDA MPZ MS4A14 MS4A4A MS4A4E MS4A6A MS4A7 MSRB1 MSRB3 MTARC1 MTMR11 MXD1 MXD3 MXRA7 MYBPC3 MYO10 NAIP NAMPT NCF1 NCF2 NCF4 NDUFA5 NEIL3 NEK1 NETO2 NFAM1 NFIL3 NIBAN2 NKD1 NLRC4 NLRP12 NLRP3 NOD2 NR6A1 NRBF2 NRG1 NSUN7 NTNG2 NUDT16 NUP62CL OASL OLR1 OMG OPLAH ORM1 OSCAR OSM PADI2 PADI4 PAGE2B PAM PAPSS2 PAQR9 PBX1 PDK4 PELI1 PF4 PF4V1 PFKFB3 PFKFB4 PGAM1 PGD PGLYRP1 PHC2 PILRA PIP4P2 PLA2G7 PLAUR PLBD1 PLD1 PLEKHO2 PLIN3 PLP2 PLPPR2 PLSCR1 PLVAP PLXDC2 PLXNC1 PNPLA1 POLE2 POR PPBP PPP1R3B PPP1R3D PPT1 PRDM5 PRELID2 PRKCD PRLR PROK2 PRR4 PRRG4 PSRC1 PSTPIP2 PTCRA PTGS2 PTX3 PYCARD PYGL QPCT QSOX1 RAB20 RAB27A RAB31 RAB32 RAB34 RAB3D RALB RANBP17 RASSF2 RBP7 RETN RGL4 RGS2 RGS6 RHOG RHOU RIN2 RIOK3 RNASE3 RNF130 RNF144B RRAGD RRAS RSAD2 RUSC2 S100A11 S100A12 S100A4 S100A6 S100A9 S100P S1PR3 SAMSN1 SARDH SCART1 SCPEP1 SECTM1 SEMA3C SERPINB1 SERPINB10 SESN2 SGMS2 SHROOM1 SHTN1 SIPA1L2 SIRPB1 SIRPD SKA3 SLA SLC11A1 SLC14A1 SLC15A3 SLC16A1 SLC16A10 SLC16A3 SLC22A15 SLC24A3 SLC26A6 SLC26A8 SLC2A3 SLC2A5 SLC2A9 SLC31A2 SLC46A2 SLC49A3 SLC49A4 SLC7A5 SLC7A7 SLC8A1 SLFN14 SLPI SMARCD3 SMCO4 SMIM3 SMPDL3A SNPH SNX10 SNX21 SOCS3 SORT1 SOWAHD SPAG16 SPI1 SPTB SPTSSA SRGN SSTR3 ST3GAL4 ST6GALNAC2 ST6GALNAC3 STEAP4 STX11 STX3 SUCNR1 SULF2 TBC1D2 TBC1D30 TBC1D8 TBXAS1 TCN1 TDRD9 TENT5C TESMIN TEX9 TFEC TGFBI THBD THBS1 THEMIS2 TIGD3 TIMP1 TKT TLCD4 TLR1 TLR2 TLR4 TLR5 TLR8 TM6SF1 TMCC3 TMEM120A TMEM158 TMEM170B TMEM176A TMEM176B TMEM38A TMEM40 TMEM45B TMEM91 TMOD1 TMTC2 TNFRSF10C TNFRSF8 TNFSF13 TNFSF13B TNS1 TOM1 TOR4A TP53I3 TPPP3 TRAK2 TREM1 TREML1 TRIB1 TRIM25 TRIM58 TSEN34 TSHZ3 TSPAN18 TSPO TYMP TYROBP UBE2O UBTD1 UBXN10 USP44 VASP VCAN VDR VEGFA VENTX VIM VMP1 VNN1 VNN2 VSIR WDFY3 WDR26 WDR31 WLS XK YOD1 ZBTB47 ZFAND4 ZNF438 ZNF467 ZNF697

Column: mmc3.xlsx-DE_VDAART-hgnc_symbol
Genes (627): ABCA13 ABCB5 ACSL1 ACSL4 ACSL6 ACSS3 ADAM9 ADAP2 ADGRG3 ADM AGPAT2 AIM2 AK5 AKAP7 AKR1E2 ALAS2 ALDH1A1 ALDH2 ALDH3B1 ALOX5AP ALPL ALS2CL ANKRD18A ANKRD22 ANXA2 ANXA3 ANXA5 AP5B1 APMAP APOBEC3A AQP9 ARHGEF40 ARL11 ARL4A ARL8A ASGR1 ASGR2 ASPH ATP1B2 ATP2C2 AZU1 B3GNT5 B4GALT5 BASP1 BCL2A1 BCL3 BCL6 BEND2 BMX BNIP3L BPGM BPI BRI3 BST1 BTNL8 C19orf38 C1orf162 C3AR1 C5AR2 C9orf78 CA4 CACNA1D CACNA1E CACNA2D3 CAMP CAPG CAPNS2 CASP5 CATSPERB CAVIN2 CCDC149 CCDC18 CCNB1 CCR1 CCR2 CD14 CD163 CD177 CD1D CD2AP CD300C CD300E CD300LB CD300LF CD33 CD63 CD86 CDA CDC25C CDC42BPA CDC42EP2 CDC42EP3 CDH26 CDKN3 CEACAM1 CEACAM6 CEACAM8 CEBPA CEBPB CEBPD CEBPE CENPH CENPK CEP70 CFP CGAS CHIT1 CHST15 CISD2 CKAP4 CLEC10A CLEC12A CLEC12B CLEC1A CLEC1B CLEC4D CLEC4E CLEC5A CLEC6A CLIC1 CLTCL1 CLU CMTM1 CMTM2 CMTM4 CMTM5 COL17A1 CPD CPNE2 CPQ CPVL CREB5 CRISPLD2 CRPPA CRTAP CSF2RA CSRNP1 CST3 CST7 CSTA CTSH CTSS CTTNBP2NL CXCL16 CXCR1 CXCR2 CYP1B1 CYP4F3 CYRIA DAAM2 DAPK2 DCAF12 DCUN1D1 DENND10 DGAT2 DHRS7 DHRS9 DMC1 DNAH14 DNAI4 DNAJC6 DOCK4 DOK1 DOK3 DPCD DRAM1 DSC1 DSE DUSP1 DUSP3 DZIP1L E2F2 ECHDC3 EFCAB13 EFEMP2 ELOVL6 EMILIN2 ENTPD1 ENTPD7 EPB41L3 EPB41L4A ERVH48-1 ETS2 F13A1 F5 FAM114A1 FAM89A FANCL FAR2 FBN2 FBP1 FCAR FCER1G FCGR1A FCGR2A FCGR2C FCGR3B FCGRT FCN1 FES FFAR2 FGD4 FGF13 FKBP5 FKBP9 FLACC1 FLT3 FLVCR2 FMO5 FOLR3 FOS FOSL2 FOXO3 FPR1 FPR2 FRAT1 FRAT2 FRMD4B FUT7 GAA GAB2 GADD45B GALNT14 GALNT6 GAPDH GASK1B GBA1 GCA GGTA1 GK GLIPR2 GLT1D1 GMPR GNA15 GOLGA6L9 GP9 GPAT3 GPR141 GPR160 GPR27 GPR84 GRN GYG1 GYPA GYPB GYPE GZMA HAL HAUS4 HBM HBQ1 HCK HEBP1 HECW2 HEMGN HFE HGF HIGD1A HK2 HK3 HLX HNMT HP HPSE HRH2 HSPA1A HSPA6 IBA57 IER3 IFI30 IFITM2 IFNGR1 IFNGR2 IGF2 IGSF6 IL18R1 IL18RAP IL1R2 IL1RAP IL1RN IMPA2 IMPDH1 INKA2 IRAK3 IRF2BPL ISCA1 ITGAM ITPRIPL2 JAG1 JDP2 JUNB KCNE1 KCNE3 KCNJ15 KIF13A KIF14 KIF15 KIF1B KIF20B KL KLF4 KLHL2 KRT23 KYNU LATS2 LCN2 LDHA LGALS1 LILRA2 LILRA5 LILRB3 LILRB4 LIN7A LIN9 LIPN LITAF LMTK1 LONRF3 LOXHD1 LPAR1 LRG1 LRMDA LRP3 LRRC25 LRRC4 LRRCC1 LRRK2 LST1 LTA4H LTB4R LYZ LZTFL1 MAN1C1 MANSC1 MAPK14 MBNL3 MBOAT7 MCEMP1 MCTP1 MEFV METRNL MGAM MGST1 MICAL2 MILR1 MIMS2 MME MMP8 MMP9 MNDA MPZ MS4A14 MS4A4A MS4A4E MS4A6A MS4A7 MSRB1 MSRB3 MTARC1 MTMR11 MXD1 MXD3 MXRA7 MYBPC3 MYO10 NAIP NAMPT NCF1 NCF2 NCF4 NDUFA5 NEIL3 NEK1 NETO2 NFAM1 NFIL3 NIBAN2 NKD1 NLRC4 NLRP12 NLRP3 NOD2 NR6A1 NRBF2 NRG1 NSUN7 NTNG2 NUDT16 NUP62CL OASL OLR1 OMG OPLAH ORM1 OSCAR OSM PADI2 PADI4 PAGE2B PAM PAPSS2 PAQR9 PBX1 PDK4 PELI1 PF4 PF4V1 PFKFB3 PFKFB4 PGAM1 PGD PGLYRP1 PHC2 PILRA PIP4P2 PLA2G7 PLAUR PLBD1 PLD1 PLEKHO2 PLIN3 PLP2 PLPPR2 PLSCR1 PLVAP PLXDC2 PLXNC1 PNPLA1 POLE2 POR PPBP PPP1R3B PPP1R3D PPT1 PRDM5 PRELID2 PRKCD PRLR PROK2 PRR4 PRRG4 PSRC1 PSTPIP2 PTCRA PTGS2 PTX3 PYCARD PYGL QPCT QSOX1 RAB20 RAB27A RAB31 RAB32 RAB34 RAB3D RALB RANBP17 RASSF2 RBP7 RETN RGL4 RGS2 RGS6 RHOG RHOU RIN2 RIOK3 RNASE3 RNF130 RNF144B RRAGD RRAS RSAD2 RUSC2 S100A11 S100A12 S100A4 S100A6 S100A9 S100P S1PR3 SAMSN1 SARDH SCART1 SCPEP1 SECTM1 SEMA3C SERPINB1 SERPINB10 SESN2 SGMS2 SHROOM1 SHTN1 SIPA1L2 SIRPB1 SIRPD SKA3 SLA SLC11A1 SLC14A1 SLC15A3 SLC16A1 SLC16A10 SLC16A3 SLC22A15 SLC24A3 SLC26A6 SLC26A8 SLC2A3 SLC2A5 SLC2A9 SLC31A2 SLC46A2 SLC49A3 SLC49A4 SLC7A5 SLC7A7 SLC8A1 SLFN14 SLPI SMARCD3 SMCO4 SMIM3 SMPDL3A SNPH SNX10 SNX21 SOCS3 SORT1 SOWAHD SPAG16 SPI1 SPTB SPTSSA SRGN SSTR3 ST3GAL4 ST6GALNAC2 ST6GALNAC3 STEAP4 STX11 STX3 SUCNR1 SULF2 TBC1D2 TBC1D30 TBC1D8 TBXAS1 TCN1 TDRD9 TENT5C TESMIN TEX9 TFEC TGFBI THBD THBS1 THEMIS2 TIGD3 TIMP1 TKT TLCD4 TLR1 TLR2 TLR4 TLR5 TLR8 TM6SF1 TMCC3 TMEM120A TMEM158 TMEM170B TMEM176A TMEM176B TMEM38A TMEM40 TMEM45B TMEM91 TMOD1 TMTC2 TNFRSF10C TNFRSF8 TNFSF13 TNFSF13B TNS1 TOM1 TOR4A TP53I3 TPPP3 TRAK2 TREM1 TREML1 TRIB1 TRIM25 TRIM58 TSEN34 TSHZ3 TSPAN18 TSPO TYMP TYROBP UBE2O UBTD1 UBXN10 USP44 VASP VCAN VDR VEGFA VENTX VIM VMP1 VNN1 VNN2 VSIR WDFY3 WDR26 WDR31 WLS XK YOD1 ZBTB47 ZFAND4 ZNF438 ZNF467 ZNF697
